Source: Rummagene, which extracts columns of genes from supplementary tables. Genes are given as human symbols even where the study used another organism, and not in the table's order.

Genes (1791): A2M ABCA1 ABCA5 ABCA7 ABCC3 ABCC4 ABCE1 ABHD14B ABI3 ABLIM1 ABLIM2 ABTB1 ACAP1 ACBD4 ACE ACHE ACKR3 ACP3 ACSL4 ACTA2 ACTL6A ACTR3 ACVR2B ACVRL1 ADAM19 ADAM22 ADAM33 ADAM8 ADAMTS1 ADCY8 ADD3 ADGRE5 ADGRG3 ADI1 ADORA2A ADORA2B ADORA3 ADPRM ADRB1 ADRB2 AFDN AFTPH AGO1 AHI1 AHNAK AIF1 AIFM3 AK6 AKAP10 AKAP8L AKR1A1 ALCAM ALDH4A1 ALDOA ALDOC ALG8 ALKBH1 ALOX15 ALS2CL AMOTL1 AMOTL2 AMZ1 ANAPC10 ANGPTL2 ANGPTL7 ANKLE1 ANKRD13A ANKRD13D ANKRD16 ANKRD22 ANKS3 ANKS6 ANTXR2 ANXA1 ANXA2 ANXA5 ANXA6 AOAH APBB1 APH1A APOBEC1 APOC1 APOC2 APOE APP AQP1 AQP9 ARAP3 ARFGAP2 ARG2 ARGLU1 ARHGAP24 ARHGAP26 ARHGDIA ARHGEF25 ARHGEF37 ARL1 ARL5C ARL8A ARPC5L ARRB1 ARRDC3 ARRDC4 ARSG AS3MT ASB13 ASPM ASPRV1 ASPSCR1 ATF4 ATG16L1 ATG4D ATL2 ATP11A ATP1A1 ATP1A3 ATP1B2 ATP2A3 ATP5F1E ATP5MK ATP6AP1 ATP6V0B ATP6V0C ATP6V1C1 ATP8B4 ATRIP AUH AURKA AURKB B2M B3GAT2 B3GNT7 BAIAP3 BANK1 BASP1 BCL10 BCL2 BHLHE40 BID BIN3 BIRC2 BIRC3 BLNK BLOC1S2 BLOC1S6 BLTP3A BMI1 BMP1 BMP6 BMP7 BMX BNIP2 BRF1 BSCL2 BST1 BST2 BTBD3 BTG1 BTG2 BTK C1QA C1QC C2 C3 C3AR1 CABIN1 CACNA1F CACNA1S CAD CADM1 CALM3 CALML4 CAMK1D CAMK2A CAMKK1 CAMKK2 CAMP CANX CAPN1 CAPN3 CAPSL CAPZB CARD9 CASP8AP2 CASP9 CASTOR1 CAT CATIP CAV1 CAV2 CCDC158 CCDC180 CCDC28B CCDC59 CCDC8 CCDC85A CCDC88A CCDC88C CCL17 CCL2 CCL22 CCL24 CCL3 CCL5 CCL7 CCN1 CCNA2 CCNB1 CCND2 CCND3 CCNE2 CCNF CCNG2 CCNL1 CCNO CCR1 CCR2 CCR7 CD163 CD177 CD2 CD22 CD24 CD274 CD28 CD2AP CD300E CD300LB CD300LD CD300LF CD300LG CD34 CD36 CD37 CD38 CD3D CD3G CD4 CD44 CD55 CD63 CD7 CD74 CD81 CD82 CDADC1 CDC16 CDC25C CDC42EP2 CDC42EP3 CDCA8 CDH23 CDK1 CDK5RAP2 CDK7 CDKN1B CDKN2C CDKN2D CDPF1 CDS2 CEBPB CEBPD CEBPE CECR2 CELF4 CENATAC CEND1 CENPA CENPC CENPW CEP43 CEP83 CERS4 CERS6 CETN3 CFL1 CFP CH25H CHCHD10 CHD9 CHGB CHIC1 CHIC2 CHKB CHP2 CHST1 CHST11 CHST13 CHST2 CHST7 CHST8 CIAO2A CIB1 CIBAR1 CIITA CIMAP3 CISD2 CITED2 CKS2 CLASRP CLDN15 CLDN2 CLEC10A CLEC12A CLEC1A CLEC1B CLEC4D CLEC4E CLEC6A CLIC4 CLIC6 CLN3 CLSTN1 CLTB CLU CMA1 CMAS CMPK1 CNDP2 CNIH4 CNN2 CNN3 CNP CNTNAP2 COL5A1 COL6A3 COL8A1 COL8A2 COLEC12 COMMD2 COPS9 COQ10B CORO2A COX6A2 CPAP CPE CPEB1 CPLX1 CPNE2 CPNE3 CPQ CPSF6 CRACR2B CRB3 CREB3L1 CREM CRIM1 CRIP1 CRISPLD2 CRLF2 CRPPA CRTC1 CRYBB1 CRYBG3 CSRP2 CST7 CTSA CTSB CTSF CTSL CTSS CTSZ CUX2 CXCL10 CXCL13 CXCL16 CXCR2 CXCR4 CXCR6 CYB561 CYB5R1 CYB5R4 CYBB CYFIP2 CYRIA CYTH3 CYTIP DAAM1 DAB2 DAGLA DAGLB DCAF8 DCLRE1B DCLRE1C DCPS DCTPP1 DCUN1D5 DDIT3 DDIT4 DDR1 DDX17 DENND4A DGKZ DHRS3 DHX40 DHX9 DIAPH3 DIDO1 DIMT1 DIRAS2 DLG5 DLX4 DMRTB1 DNAAF3 DNAJB13 DNAJB5 DNAJC15 DNAJC7 DNALI1 DNASE2 DNM1 DNPEP DOCK5 DOK2 DOK3 DOP1B DPEP2 DPH3 DPP4 DPP7 DPP9 DRAM1 DRC7 DSEL DTD1 DTNBP1 DUS3L DUS4L DUSP1 DUSP2 DUSP5 DYNC1H1 DYNLRB1 DYNLRB2 DYNLT4 E4F1 EBF3 ECM1 ECSCR EDEM2 EDN1 EDNRB EEF1AKMT2 EEF2 EEFSEC EFHD2 EFS EGFL7 EGFL8 EGR1 EHD1 EID1 EID2 EIF1 EIF2B5 EIF3F EIF4A1 EIF4A2 EIF4E3 EIF5A2 ELAC1 ELANE ELMOD2 ELOVL7 EMB EMD EMG1 EMILIN1 EMILIN2 EML2 EMP2 ENO1 ENPP2 ENTPD4 ENTPD5 EPB41L1 EPB41L3 EPM2AIP1 EPN3 EPOR EPS8 EPS8L2 ERAP1 ERCC5 ERF ERGIC1 ERN1 ERP29 ESCO1 ESPL1 ESPN ESR1 ESYT1 EVI2B EXOC5 EXOSC7 EZH1 EZH2 EZR F10 F13A1 F5 FABP4 FAIM2 FAM117B FAM149A FAM167B FAM20C FAM219A FAM227A FAM3A FAM43A FAM89A FANCI FANCL FAS FASLG FASTK FAT3 FBH1 FBLIM1 FBXL12 FBXL4 FBXL5 FCER1G FCGR2B FCRL1 FEM1C FEZ2 FGF13 FGFR1 FGL2 FGR FKBP1A FLNB FLOT2 FLT3 FN1 FN3K FNBP1L FNDC3A FNIP2 FOLR1 FOLR2 FOS FOSB FOXJ1 FOXK1 FOXO3 FOXRED1 FPR1 FPR2 FRAT2 FRK FRMD6 FRRS1L FRY FTH1 FUBP1 FURIN FXYD1 FXYD5 FYN FZD8 G0S2 GAA GABARAPL1 GABBR2 GADD45A GADD45G GADL1 GALNT6 GAMT GAPDH GAPT GAS7 GCA GCM2 GCNT2 GDA GDI1 GEM GEN1 GFAP GIMAP1 GIMAP4 GK GK5 GLIPR1 GLIPR2 GLMP GLTP GM2A GMFB GNAS GNG12 GNG7 GNPTAB GNS GON4L GOT2 GP9 GPC1 GPCPD1 GPM6B GPR108 GPR132 GPR141 GPR171 GPR27 GPR65 GPR84 GPRC5C GPSM2 GPX1 GPX3 GPX7 GPX8 GRAMD1A GRIA2 GRK5 GRN GSN GSPT2 GSR GSTA4 GSTK1 GSTP1 GTF2A2 GYPC GZMA GZMB H1-0 H1-1 H1-2 H1-3 H1-4 H1-5 H2AC15 H2AC6 H2AC7 H2AC8 H2AX H2AZ1 H2BC11 H3-3A H3-3B H3-5 H3C1 H3C4 H3C6 H3C7 H4C1 H4C14 H4C16 H4C3 H4C4 H4C8 H4C9 HACD2 HAVCR2 HCAR2 HCFC1 HCST HDAC4 HDC HEBP1 HEBP2 HECTD2 HECW1 HEMK1 HEPACAM2 HERC2 HFE HHEX HIF1A HINFP HIP1 HK2 HLF HMGB2 HMGN3 HMMR HNRNPA0 HNRNPDL HNRNPUL2 HOPX HP HPCAL4 HPF1 HPSE HS3ST2 HS3ST3B1 HSD11B1 HSDL2 HSPA12A HSPB1 HSPB8 HSPB9 HTRA3 HVCN1 ICE2 ICOSLG ID1 ID2 ID3 IDH3A IER2 IER3 IER5 IFFO1 IFI30 IFIH1 IFIT1 IFIT2 IFIT3 IFITM1 IFITM2 IFITM3 IFNAR2 IGF1 IGF2 IGF2BP3 IGFBP2 IGSF8 IKBKE IKZF3 IL12RB2 IL13RA1 IL17RC IL1A IL1B IL1R2 IL22RA2 IL2RB IL31RA IL36G IL3RA IL4I1 IL4R ILDR2 IMMP1L INCENP ING4 INPPL1 INTS13 INTS6L IP6K1 IP6K3 IPPK IQGAP1 IQGAP2 IRAG1 IRF8 ISOC1 ITGA1 ITGA4 ITGAL ITGAX ITGB2 ITGB5 ITGB7 ITK ITM2B ITM2C ITPR2 ITPR3 IZUMO1 JAM3 JAML JPH3 JUN JUNB JUND KANSL2 KARS1 KAT7 KAZN KCNAB2 KCNC2 KCNC3 KCNE2 KCNE3 KCNIP3 KCNJ10 KCNJ12 KCNJ13 KCNJ16 KCNJ2 KCNJ9 KCNK1 KDELR1 KHDRBS3 KIF11 KIF18B KIF1A KIF1B KIF20A KIF20B KIF22 KIF23 KIT KL KLF10 KLF16 KLF4 KLF5 KLHDC8B KLHL23 KLHL36 KLK8 KLRC1 KLRC2 KLRD1 KLRG2 KLRK1 KMO KMT5C KPNA6 KRT10 KRT18 KRT8 KRT80 KRT83 KSR1 KXD1 L1CAM LACTB2 LAG3 LAMB2 LAMB3 LAMP1 LAPTM4B LAPTM5 LARP4B LATS1 LBP LBR LCK LCN2 LDHB LDLRAD3 LETMD1 LGALS1 LGALS3 LGALS3BP LGALS9 LGR4 LHFPL4 LILRA6 LIMK1 LIPH LMAN1 LOX LPAR5 LPAR6 LPL LRATD1 LRCH3 LRG1 LRGUK LRIG1 LRP1 LRRC1 LRRC2 LRRC3 LRRC34 LRRC45 LRRC58 LRRC8B LRRC8C LRRK2 LSM14B LSP1 LSR LTB4R LTF LUC7L LUC7L3 LY6E LY6G5B LY6K LY6S LY75 LY9 LYPD6 LYSMD1 LYVE1 MADD MAF1 MAFB MAFG MAGEE1 MAGEH1 MALSU1 MAN1A2 MAN2B1 MANBA MANEAL MAOB MAP3K8 MAP4K1 MAP9 MAPK12 MAPK13 MAPK6 MAPK8 MAPRE2 MASP1 MAX MB21D2 MBP MCEMP1 MCL1 MCM3 MCM6 MCTP2 MCU MCUB MDM2 MEAF6 MED16 MED21 MED7 MEF2D MEFV MEGF11 MEGF9 METAP1D METRNL METTL21C METTL23 MEX3B MFGE8 MFSD1 MFSD6 MGAT5 MGST1 MGST2 MICU1 MID1IP1 MIF MINPP1 MIS18BP1 MITF MKI67 MKRN3 MKS1 MLC1 MLEC MLF1 MLF2 MLLT6 MLPH MLXIPL MMD MMP2 MMP8 MMP9 MMS22L MOB3A MOB3B MOBP MON1B MORC3 MPDU1 MPPE1 MRC1 MRC2 MRGBP MROH8 MRPL28 MRPL54 MRPL57 MRPS16 MRPS31 MRPS35 MS4A14 MS4A4A MS4A7 MSH3 MSR1 MSRB1 MSX1 MT-CO1 MT3 MTERF4 MTHFS MTO1 MTSS1 MTTP MVB12B MXD1 MXD4 MXRA7 MYCL MYL12B MYMK MYO5A N4BP2L1 NAA16 NAA40 NAAA NAALAD2 NABP1 NADK NADSYN1 NAGA NAGLU NAGPA NAIF1 NANOS3 NAPA NAPSA NBEA NBEAL1 NBL1 NCBP2 NCBP3 NCDN NCEH1 NCOA2 NCR1 NDC80 NDE1 NDRG1 NDRG2 NDRG3 NDRG4 NDST1 NDUFAF6 NDUFB8 NEB NECAB3 NECAP2 NECTIN4 NEDD9 NET1 NEURL1B NFE2 NFE2L2 NFIL3 NFIX NFKBIA NFKBIB NFKBID NFKBIZ NFRKB NHERF1 NIBAN1 NIBAN2 NIM1K NIP7 NKG7 NKIRAS2 NLRC4 NLRP12 NMD3 NOA1 NOP56 NOSTRIN NOTCH2 NOVA2 NPC2 NQO1 NR1I4 NR2F6 NR3C2 NR4A1 NRARP NRBP1 NRG2 NRSN1 NSFL1C NSG1 NSMCE1 NSMF NSUN5 NSUN6 NUAK1 NUCB1 NUDT15 NUMA1 NUSAP1 NUTF2 NXF1 NXN NXPE4 OCIAD1 OCIAD2 OCLN ODF2 OGFOD3 OGFRL1 OLFM1 OPA3 ORM1 ORMDL1 OS9 OSBPL1A OSGEP OSTC OTUD1 OTX2 OXCT1 P2RY10 P2RY2 P4HA2 PABIR2 PADI2 PADI4 PALS1 PAN2 PANK1 PANK3 PANK4 PAPSS1 PAQR5 PARK7 PARL PARP14 PARP8 PARPBP PBK PCBP1 PCBP3 PCBP4 PCDHGA1 PCDHGA12 PCDHGA2 PCDHGA4 PCDHGA9 PCDHGB2 PCLAF PCNX3 PCOLCE2 PCP4L1 PCSK1N PDCD1 PDCD10 PDE10A PDE4B PDGFA PDIA5 PDLIM1 PDLIM7 PDPK1 PDXK PDZK1IP1 PDZRN4 PECR PEPD PER1 PF4 PFKFB3 PFKL PFKP PFN1 PGAM1 PGAP6 PGLYRP1 PGPEP1 PHF20L1 PHF24 PHIP PHLDA1 PHYH PI16 PI4KA PIGC PIGS PIK3IP1 PILRA PIP4K2B PITPNM2 PKN3 PKNOX2 PKP3 PLA2G12A PLA2G2D PLA2G4A PLA2G5 PLA2G7 PLAC8 PLAG1 PLBD1 PLBD2 PLD3 PLD4 PLEK PLEKHB1 PLEKHB2 PLEKHF1 PLEKHG3 PLEKHG5 PLEKHH1 PLIN2 PLK1 PLP1 PLP2 PLPP2 PLTP PLXDC1 PLXNA1 PLXNB2 PLXNC1 PLXND1 PMEL PMEPA1 PNKP POFUT1 POLD2 POLE3 POMC POMGNT2 POSTN PPARG PPIH PPM1K PPM1M PPME1 PPP1R10 PPP1R15A PPP1R1B PPP1R7 PPP2R1A PPP3R1 PPT1 PRAF2 PRAM1 PRC1 PRCD PRDM5 PRELP PREP PRF1 PRKAA2 PRKACB PRKAR1B PRKAR2B PRKCB PRKCZ PRKX PRLR PRMT2 PRMT6 PROM2 PRPF19 PRPF38B PRPF8 PRR32 PRRC1 PRRC2A PRRC2B PSAP PSMD14 PSTPIP2 PTCD3 PTDSS1 PTGDS PTGIR PTK2 PTK2B PTMS PTPN18 PTPN2 PTPN7 PTPRG PTPRJ PTPRK PTPRM PTTG1 PXDC1 PXYLP1 PYCR2 PYGL PYGM PYROXD2 R3HCC1 R3HCC1L RAB14 RAB3A RAB3IP RAB44 RAB5C RAB6B RACGAP1 RAD23B RAD51AP1 RALY RAMP1 RANBP6 RAPGEFL1 RAPH1 RAPSN RARA RASA1 RASA4 RASGEF1A RASGRP2 RBBP9 RBL2 RBM39 RBM42 RBP1 RBPMS RCAN1 RCAN2 RCAN3 RCBTB2 RCN1 RD3 REEP3 RELT RENBP REPS2 RFLNB RFX2 RGCC RGS1 RGS18 RGS2 RGS7BP RHBDD2 RHOB RHOBTB3 RHOT1 RHOU RIC3 RIGI RIMS3 RIPOR1 RIPOR2 RIT2 RMI1 RND1 RND3 RNF125 RNF138 RNF144A RNF157 RNF166 RNF187 RNF213 RO60 RPA3 RPAIN RPGR RPL21 RPL22L1 RPL23A RPL30 RPL3L RPL9 RPRD1B RPS14 RPS24 RPS4X RPS6KA2 RPS6KA3 RRAGA RRM2 RRP7A RSPH1 RSRP1 RTCB RTN1 RTP4 RUMY1 RUNX2 RUNX3 RWDD4 RXRG RYBP S100A1 S100A11 S100A4 S100A6 S100A8 S100A9 S1PR1 S1PR2 S1PR4 S1PR5 SAMD8 SAP30 SAPCD2 SAR1B SAYSD1 SBNO1 SCAMP2 SCAMP3 SCARB1 SCARB2 SCARF2 SCN1B SCN8A SCNN1A SCOC SCPEP1 SCRG1 SCRN3 SCUBE1 SDC2 SDC3 SDHA SEC23IP SEC61G SELENBP1 SELL SELPLG SEMA4A SERPINB10 SERPINB8 SERPINE2 SERPINH1 SERTAD2 SESTD1 SETD3 SFI1 SGCB SGF29 SGK1 SGMS2 SGO1 SGPL1 SGSH SH2D2A SH3BGRL SH3BGRL3 SH3GL1 SH3GLB1 SH3PXD2B SHANK1 SHISA5 SIGIRR SIK1 SIK2 SIMC1 SIRAL2 SIRT2 SKA1 SKAP1 SKIC2 SLA SLA2 SLAMF1 SLAMF7 SLAMF8 SLC11A1 SLC13A4 SLC16A2 SLC16A8 SLC18B1 SLC1A5 SLC20A1 SLC23A1 SLC25A1 SLC25A13 SLC25A19 SLC25A24 SLC25A42 SLC25A53 SLC26A6 SLC28A2 SLC29A4 SLC2A10 SLC2A12 SLC2A5 SLC35A4 SLC35A5 SLC35B3 SLC35D1 SLC38A1 SLC38A10 SLC39A12 SLC44A1 SLC4A10 SLC4A3 SLC4A5 SLC50A1 SLC5A10 SLC5A6 SLC61A1 SLC68A1 SLC6A11 SLC7A4 SLC7A6 SLC9A1 SLC9A6 SLC9A7 SLC9D1 SLCO1C1 SLCO4C1 SLPI SMARCAD1 SMC4 SMG9 SMIM10L2A SMIM20 SMIM5 SMOX SMPDL3A SMTN SNAPC5 SNCB SNPH SNRNP70 SNRPA SNRPC SNRPF SNTB2 SNW1 SNX14 SOCS3 SORBS3 SORL1 SORT1 SOSTDC1 SOWAHC SOX12 SOX4 SP1 SP100 SPARCL1 SPART SPATA13 SPATA2L SPC24 SPIC SPINT1 SPINT2 SPN SPNS2 SPPL2A SPR SPRY1 SPRYD3 SREBF2 SRPK3 SRSF1 SRSF2 SRSF6 SRSF9 SSR3 ST14 ST3GAL1 ST3GAL3 ST7 ST7L ST8SIA4 ST8SIA6 STAP1 STARD3NL STAT4 STAU2 STEAP1 STIL STK11 STK17B STK39 STMN2 STOM STON1 STX11 STX7 STXBP6 SUDS3 SULF1 SULF2 SUMO2 SUN2 SUSD3 SYNDIG1 SYNE1 SYNE3 SYNJ2 SYP SYT1 SYT3 SYTL1 TACO1 TACSTD2 TADA1 TAF1B TAF1C TAF5 TAGAP TAGLN3 TAP2 TAPBP TAPBPL TARBP2 TARDBP TBC1D10C TBC1D31 TBC1D4 TBC1D9 TBL1XR1 TBP TBX21 TBXAS1 TCEA2 TCEAL6 TCN2 TDG TEC TEFM TENT5C TET1 TEX261 TFEC TFG TGDS TGFA TGFB2 TGFBR3 TGM2 TGS1 THBD THOC7 THRB THRSP TIAM2 TIMD4 TIMELESS TIMP2 TLCD2 TLCD5 TLE5 TLR2 TLR8 TM6SF1 TMC7 TMED2 TMEM100 TMEM106C TMEM14C TMEM150A TMEM167B TMEM17 TMEM205 TMEM208 TMEM221 TMEM230 TMEM39A TMEM44 TMEM51 TMEM9B TMIGD3 TMX4 TNFSF13B TNFSF18 TNFSF8 TNIP3 TNNI3 TNPO1 TNS1 TOB1 TOP1 TOP2A TOPORS TOR1A TOR3A TPBG TPBGL TPD52L1 TPI1 TPM4 TPP1 TPPP3 TPRG1L TRAF1 TRAPPC10 TREM1 TREML4 TRERF1 TRIB1 TRIM2 TRMT112 TRMU TROAP TRPM2 TRPV4 TSC2 TSC22D3 TSEN2 TSN TSPAN13 TSPAN17 TSPAN18 TSPYL2 TTC38 TTC4 TTC9 TTLL1 TTPAL TTR TUB TUBA4A TUBB TUBB4A TUBB4B TUFM TULP2 TXNIP UAP1L1 UBA2 UBALD2 UBC UBE2C UBE2E2 UBE2L3 UBE2QL1 UBE2T UBE4A UBL7 UBR4 UBXN8 UCK2 UIMC1 UNC119 UNC5A UNC93B1 UPB1 UPF2 UPK1B UPP1 UQCR10 USE1 USP12 USP18 USP21 USP35 USP6NL VAPA VAPB VAT1L VAV3 VCAM1 VCF1 VEGFB VIM VMP1 VPS9D1 VSNL1 VSTM4 VWA1 WARS1 WBP2 WDFY4 WDR31 WDR4 WDR45B WDR81 WDR86 WFDC2 WIPF1 WSB1 WSCD1 XCL1 XDH XXYLT1 YARS2 YES1 YIF1B YIPF6 YRDC YTHDC1 YWHAG ZAP70 ZBTB16 ZBTB26 ZBTB42 ZBTB46 ZBTB49 ZBTB6 ZBTB9 ZC3H12B ZC3H8 ZC4H2 ZFAND3 ZFP36 ZFP57 ZKSCAN2 ZKSCAN7 ZNF276 ZNF568 ZNFX1 ZNRF2 ZWINT
Column: LSA-2019-00453_TableS7.xlsx-DEG_CX3CR1_seqr_WT_time_2movs1y-name

Genes (770): A2M ABCA5 ABLIM1 ABLIM2 ACAP1 ACE ACKR3 ADAM19 ADAM22 ADAM33 ADAM8 ADAMTS1 ADCY8 ADGRE5 ADGRG3 ADRB1 AFDN AHNAK ALCAM ALDOC ALKBH1 ALS2CL AMOTL1 AMOTL2 ANGPTL2 ANGPTL7 ANKLE1 ANKS6 ANTXR2 ANXA1 ANXA2 AOAH APBB1 APOC1 APOC2 APOE AQP9 ARG2 ARHGAP26 ARHGEF25 ARL5C ARRDC3 ARRDC4 ASPM ASPRV1 ATP1A1 ATP1B2 ATP5F1E ATP5MK ATP8B4 AURKA AURKB B3GAT2 BAIAP3 BCL2 BHLHE40 BLOC1S2 BMP1 BMX BST1 BTG2 C2 C3 CACNA1F CALML4 CAMK2A CAMP CAPN1 CATIP CAV1 CCDC8 CCDC88C CCL2 CCL22 CCL24 CCL3 CCL5 CCL7 CCN1 CCNA2 CCNB1 CCND2 CCNE2 CCNF CCR1 CCR2 CD163 CD177 CD22 CD24 CD300E CD300LB CD300LD CD300LF CD36 CD38 CD4 CD44 CD55 CD7 CD74 CDC42EP2 CDC42EP3 CDCA8 CDK1 CDKN1B CDKN2C CDKN2D CEBPE CECR2 CELF4 CEND1 CENPA CENPC CENPW CERS4 CERS6 CFP CH25H CHCHD10 CHGB CHIC1 CHP2 CHST1 CHST11 CHST2 CHST8 CIAO2A CIITA CITED2 CLEC10A CLEC12A CLEC1A CLEC1B CLEC4D CLEC4E CLEC6A CLIC6 CLU CNN2 CNN3 COL6A3 COL8A2 COLEC12 COMMD2 COX6A2 CPAP CPE CPEB1 CPLX1 CPNE2 CPQ CREM CRIP1 CRISPLD2 CRLF2 CRPPA CUX2 CXCL10 CXCL13 CXCR2 CXCR4 CXCR6 CYB561 CYBB CYFIP2 CYTIP DAAM1 DAB2 DCTPP1 DDIT4 DDR1 DIAPH3 DLG5 DMRTB1 DNAAF3 DNAJC15 DNM1 DOCK5 DOK2 DPEP2 DPP4 DRAM1 DRC7 DUS4L DUSP1 DUSP2 DUSP5 DYNLT4 EBF3 ECM1 EDN1 EDNRB EGFL7 EGFL8 EGR1 EHD1 EIF5A2 ELOVL7 EMB EMD EMILIN1 EMILIN2 EML2 EMP2 ENPP2 EPB41L1 EPB41L3 EPN3 EPOR EPS8 EZH2 EZR F10 F13A1 F5 FABP4 FAM20C FAM227A FAM43A FANCI FAS FAT3 FBLIM1 FGFR1 FGL2 FGR FLNB FLT3 FN1 FN3K FOLR1 FOLR2 FOS FOSB FPR1 FPR2 FRAT2 FRMD6 FRRS1L FXYD1 FXYD5 FYN G0S2 GADD45A GADD45G GADL1 GAPT GAS7 GCA GDA GEM GEN1 GFAP GIMAP4 GK5 GLIPR1 GLIPR2 GPC1 GPM6B GPR132 GPR141 GPR171 GPRC5C GPSM2 GPX3 GPX7 GRIA2 GRK5 GSN GSPT2 GSR GSTA4 GSTK1 GZMA GZMB H1-2 H1-3 H1-4 H1-5 H2AC6 H2AC7 H2AC8 H2BC11 H3-3B H3C1 H3C4 H3C6 H3C7 H4C14 H4C16 H4C3 H4C4 H4C8 H4C9 HCAR2 HDC HEBP2 HECTD2 HEPACAM2 HIP1 HLF HMGB2 HMGN3 HMMR HOPX HP HPCAL4 HPSE HS3ST2 HS3ST3B1 HSD11B1 HSPA12A HSPB1 HTRA3 ID1 ID2 ID3 IER2 IER3 IER5 IFIT1 IFIT2 IFIT3 IFITM1 IFITM2 IFITM3 IGF1 IGF2 IGF2BP3 IGFBP2 IKBKE IKZF3 IL17RC IL1B IL1R2 IL2RB IL36G IL3RA IL4I1 ILDR2 IMMP1L INCENP IQGAP1 IQGAP2 IRAG1 ITGA4 ITGAL ITGB7 ITPR3 JAML JPH3 JUN JUNB JUND KAZN KCNAB2 KCNC2 KCNE2 KCNIP3 KCNJ10 KCNJ12 KCNJ13 KCNJ16 KCNJ9 KCNK1 KIF11 KIF18B KIF1A KIF20A KIF20B KIF22 KIF23 KL KLF10 KLF4 KLHDC8B KLK8 KLRD1 KLRK1 KMO KRT10 KRT18 KRT80 KSR1 L1CAM LBP LCK LCN2 LDLRAD3 LGALS1 LGALS3 LGR4 LHFPL4 LILRA6 LOX LPL LRATD1 LRG1 LRGUK LRIG1 LRRC1 LRRC3 LRRC34 LRRC8B LRRC8C LRRK2 LSR LTB4R LTF LY6K LY75 LY9 LYVE1 MAGEH1 MANEAL MAOB MAP3K8 MAP4K1 MAP9 MAPK12 MAPK13 MASP1 MB21D2 MBP MCEMP1 MCUB MEFV MEGF11 MEGF9 METAP1D METRNL MEX3B MFSD6 MGST1 MGST2 MIS18BP1 MKI67 MKRN3 MLPH MMP8 MMP9 MOB3B MOBP MRC1 MRC2 MROH8 MRPL28 MS4A14 MS4A4A MS4A7 MSR1 MSRB1 MSX1 MT3 MXD1 MYCL MYMK MYO5A NAALAD2 NABP1 NADSYN1 NAPSA NBEA NBL1 NCR1 NDC80 NDRG1 NDRG4 NDST1 NDUFAF6 NEB NEDD9 NET1 NEURL1B NFE2 NFIL3 NFKBID NFKBIZ NIBAN1 NIM1K NKG7 NLRC4 NLRP12 NOSTRIN NQO1 NR1I4 NR2F6 NR4A1 NRARP NRG2 NRSN1 NSG1 NSMCE1 NSUN6 NUDT15 NUSAP1 NXPE4 OCIAD2 OLFM1 OTUD1 P2RY2 P4HA2 PADI2 PADI4 PANK1 PARPBP PBK PCBP3 PCBP4 PCDHGA1 PCDHGA2 PCDHGA4 PCDHGA9 PCDHGB2 PCLAF PCP4L1 PCSK1N PDCD1 PDE10A PDE4B PDLIM1 PDLIM7 PDZK1IP1 PDZRN4 PER1 PF4 PFKP PGAP6 PGLYRP1 PHF24 PHLDA1 PI16 PKN3 PLA2G2D PLA2G7 PLAC8 PLAG1 PLBD1 PLEKHB1 PLEKHF1 PLEKHG3 PLEKHG5 PLEKHH1 PLK1 PLP1 PLP2 PLPP2 PLTP PLXNC1 PLXND1 PMEL POMC POMGNT2 POSTN PPARG PPIH PPP1R15A PPP1R1B PRAM1 PRC1 PRDM5 PRF1 PRKAA2 PRKAR2B PRLR PROM2 PRPF8 PRRC2A PSAP PSTPIP2 PTGDS PTGIR PTK2 PTPN7 PTPRG PTPRK PXYLP1 PYGL PYGM RAB44 RAB5C RACGAP1 RAD51AP1 RAMP1 RAPGEFL1 RAPH1 RARA RASGEF1A RASGRP2 RBP1 RBPMS RCAN2 REPS2 RFLNB RGS1 RGS18 RGS7BP RHOB RHOU RIC3 RIMS3 RIPOR2 RIT2 RND1 RND3 RNF144A RPA3 RPAIN RPGR RPL9 RPS14 RPS6KA2 RRM2 RUNX2 RUNX3 RXRG S100A1 S100A11 S100A4 S100A6 S100A8 S100A9 S1PR4 S1PR5 SAP30 SCNN1A SDC3 SEC23IP SEC61G SELL SEMA4A SERPINB10 SERPINB8 SESTD1 SGK1 SGMS2 SGO1 SH3BGRL SH3PXD2B SIGIRR SIK1 SIMC1 SLA2 SLAMF7 SLC13A4 SLC16A2 SLC1A5 SLC20A1 SLC23A1 SLC25A13 SLC25A24 SLC25A53 SLC26A6 SLC28A2 SLC29A4 SLC2A10 SLC2A12 SLC4A10 SLC4A3 SLC5A10 SLC7A4 SLCO1C1 SLPI SMC4 SMIM10L2A SMIM5 SMPDL3A SMTN SNCB SNPH SNTB2 SOCS3 SORBS3 SOSTDC1 SOX12 SPARCL1 SPC24 SPIC SPINT2 SPN ST14 ST3GAL1 ST7 ST8SIA4 ST8SIA6 STAP1 STAT4 STEAP1 STIL STK39 STMN2 STON1 STX11 STXBP6 SUN2 SYNE1 SYP SYT1 SYT3 TAGAP TAGLN3 TBC1D10C TBC1D4 TEFM TET1 TFEC TGDS TGFBR3 THBD THRB TIAM2 TIMD4 TIMELESS TLCD5 TLR8 TMEM44 TMEM51 TMIGD3 TNFSF13B TNFSF18 TNFSF8 TNIP3 TNNI3 TNS1 TOB1 TOP2A TPBG TPM4 TPPP3 TRAF1 TREM1 TREML4 TRERF1 TROAP TRPV4 TSC22D3 TSPAN18 TTC9 TTPAL TTR TUBA4A TUBB4A TULP2 UBE2C UBE2E2 UBE2QL1 UBE2T UCK2 UNC119 UNC5A UPK1B UQCR10 VAT1L VAV3 VCAM1 VIM VSNL1 VWA1 WSCD1 XDH ZBTB16 ZBTB42 ZBTB46 ZBTB6 ZFP36 ZFP57 ZKSCAN2 ZKSCAN7 ZNF568
Column: LSA-2019-00453_TableS7.xlsx-BaseMean_4_FC_30-name

Genes (839): ABAT ABCA5 ABLIM1 ABLIM2 ABTB3 ACTR3B ADAM22 ADAM8 ADCY8 ADGRE5 ADGRL2 ADORA1 ADRB1 ADSS1 ADTRP AFDN AGER AHNAK AKAP1 ALDH1B1 ALDH1L1 ALKBH1 AMER2 AMOTL1 ANAPC10 ANGPTL7 ANKRD13B ANKRD13D ANKRD28 ANKS6 ANXA5 APBB1 APLP1 APOC2 APOE ARHGAP11A ARHGAP15 ARHGAP24 ARHGAP32 ARL15 ARL5C ARRDC3 ARRDC4 ASNS ASS1 ATAD2B ATP1A3 ATP5F1E ATP5MG ATP5MK ATRX AXL B3GNT7 BAIAP2L1 BAIAP2L2 BAZ1A BCL3 BCL6B BCORL1 BEND5 BHLHE40 BMF BMP1 BNC2 BTG2 C2 C3 C4B CACNA1S CACNB4 CALB1 CALB2 CAMKK1 CAMKV CAPG CARD9 CATIP CAV1 CAV2 CCDC66 CCDC8 CCL2 CCL7 CCN1 CCR1 CCR2 CD163 CD200R1 CD22 CD244 CD274 CD300LD CD300LF CD36 CD4 CD40 CD48 CD63 CD69 CD72 CDADC1 CDC42BPA CDC42EP3 CDK5RAP1 CDKN1B CECR2 CELF4 CENPF CEP164 CEP170B CEP44 CEP72 CEP83 CEP85 CERS4 CFAP43 CFAP45 CFLAR CFP CH25H CHAF1B CHCHD1 CHCHD10 CHD1 CHD9 CHEK1 CHIC1 CHIC2 CHORDC1 CHST1 CHST2 CHST8 CHURC1 CIITA CKLF CKS2 CLASRP CLEC10A CLEC11A CLEC12A CLEC1A CLEC6A CLEC7A CLIP3 CLMP CMPK2 CNTLN COL6A3 COPS5 COPS9 COX6A2 COX6C COX7B CPEB1 CPEB3 CPLX1 CRACR2B CREB1 CREB3L1 CRIP1 CRLF2 CRYBG3 CSF1 CSPG4 CST7 CTSE CTSZ CUX2 CXCL10 CXCL12 CXCL13 CXCL14 CXCL16 CYRIA CYTIP DAB2 DAND5 DAPK1 DCDC2B DCP2 DCTPP1 DDIT4 DDO DDX46 DENND3 DENND5B DGAT2 DHX35 DHX9 DICER1 DIMT1 DLG5 DMRTB1 DNA2 DNAJC12 DNAJC15 DNAJC24 DNASE1L2 DNM1 DOCK5 DPEP2 DPP4 DQX1 DSCC1 DTL DUSP1 DUSP11 DUSP2 DUSP6 DYNLT4 E2F5 EDNRB EGFL7 EGLN3 EGR1 EIF4A2 ELAVL4 EMB EMILIN1 EMILIN2 EML2 EMP2 ENO2 EPB41L3 EPHA2 EPOR EPS15L1 EPS8L1 ETAA1 ETV4 EXOC3L4 EXOG EZH2 F13A1 F3 FABP3 FABP5 FADS3 FAM20C FAR2 FAT3 FBLIM1 FBLN1 FBXL16 FEM1C FEZ1 FGFBP3 FGL2 FICD FLNB FLOT2 FLT1 FMC1 FNDC7 FOLR2 FOS FOSB FXR1 FYN FZD7 FZD8 GAA GABBR1 GADD45A GADD45G GADL1 GALNT6 GBP2 GBP6 GCA GCNT2 GCNT7 GDF11 GEM GEN1 GFAP GHR GLIPR2 GNG10 GP1BA GPC2 GPD1 GPNMB GPR162 GPR65 GPR84 GPRC5C GPX7 GTF2A2 H1-2 H1-3 H1-4 H2AC6 H2AC7 H2AC8 H2BC21 H3-3A H3-3B H3-5 H3C4 H3C6 H3C7 H4C14 H4C16 H4C3 H4C4 H4C8 H4C9 HAAO HAP1 HCAR2 HDAC7 HDGFL3 HECTD2 HELZ2 HINT3 HLF HMGN3 HNRNPDL HOPX HPCA HPCAL4 HPGD HPN HS3ST2 HS3ST3B1 HSPA12A HSPB1 HSPE1 HTRA3 HYAL1 ICA1L ID2 ID4 IER2 IER3 IER5 IFI44 IFIT1 IFIT2 IFIT3 IFITM2 IFRD1 IGF2BP2 IGSF8 IL10RA IL17RC IL18BP IL1RN IL2RG IL3RA IL6 IL7R ILDR2 IMMP1L INTS6 IRAK3 IRF7 ISG15 ITGA4 ITGAL ITGAX ITGB1BP1 ITGB7 ITPR3 JAM3 JUN JUNB JUND KANSL2 KAT6B KAT8 KBTBD3 KCNA3 KCNC2 KCNC3 KCND3 KCNH4 KCNIP3 KCNJ10 KCNJ12 KCNJ2 KCNJ9 KCNK12 KCTD12 KCTD9 KIAA1217 KIF3B KLF15 KLF2 KLF4 KLHL13 KLK8 KLK9 KLRD1 KLRG2 KRT10 L3MBTL1 LAG3 LCK LDLR LDLRAD3 LGALS1 LGALS3 LGALS3BP LGR4 LHFPL4 LIG4 LMNA LMTK1 LOX LPL LRATD1 LRGUK LRIG1 LRRC1 LRRC34 LSM14B LSM5 LSP1 LSR LUC7L3 LY9 LYNX1 LYSMD2 LYVE1 MACROD2 MADCAM1 MAFF MAGEH1 MAMLD1 MAN2B1 MANEAL MAP3K8 MAP9 MAPK12 MAPK8 MASP1 MAX MB21D2 MBIP MCEE MCM2 MCM5 MDFIC MDM4 MED21 MED6 MEGF11 MEOX1 METAP1D METTL23 METTL25B METTL27 MFGE8 MGST1 MICAL1 MICU3 MIMS1 MKKS MKRN3 MLPH MMAA MMP12 MMP14 MMP15 MMP2 MMP28 MPPED1 MPV17L MRC1 MRC2 MRPL14 MRPS6 MS4A14 MSRB1 MT-CO2 MT-ND3 MTHFD2L MXRA8 MYCL MYMK N4BP2L1 N4BP3 NAA16 NAA38 NAALAD2 NAP1L5 NAPSA NCALD NCEH1 NCOA6 NDN NDRG4 NDUFAF5 NDUFB4 NEFL NEGR1 NES NEURL1B NFAT5 NFE2 NFKBIA NIBAN1 NID2 NLRC5 NME2 NMNAT1 NOCT NOD2 NPM3 NQO2 NR4A1 NRAP NRG2 NRGN NSG1 NSUN6 NXPE4 OAS2 OASL OLFM1 OLR1 OPLAH OTUB2 P2RY2 PADI2 PAFAH1B1 PARP6 PARS2 PBX2 PCBP3 PCBP4 PCDHGA2 PCDHGA4 PCDHGB2 PCSK1N PDCD1 PDE10A PDGFC PDZRN4 PECAM1 PEG3 PER1 PER2 PET100 PF4 PFDN5 PFKFB3 PGGHG PHACTR4 PHF14 PHF24 PHF3 PHIP PIANP PIBF1 PIK3R1 PLA2G7 PLAC8 PLAUR PLBD2 PLEKHG3 PLEKHG5 PLEKHH2 PLEKHH3 PLEKHO1 PLK2 PLK3 PLPPR4 PLTP PNMA8B POLB POLR3D POMGNT2 PP2D1 PPIH PPP1R12A PPP1R12B PPP1R15A PPP1R1B PPP2R3A PRDM5 PRG4 PRKAA2 PRKAR1B PRKCZ PROM2 PROX1 PRR33 PSAT1 PSMG4 PSTK PSTPIP1 PTAR1 PTCHD1 PTGER4 PTGR1 PTK2 PTPN12 PTPN18 PTPN2 PYGL QSER1 RAB11FIP4 RAB36 RAB3D RAB3IP RAB5C RABEPK RAC3 RAI14 RALY RAP1GAP RAPGEFL1 RAPH1 RARA RASA1 RASGEF1A RASGRP2 RBM39 RCN1 RFESD RFTN1 RFX7 RGS1 RGS18 RGS3 RGS7BP RHOB RIC1 RIC3 RIMS3 RNF138 RNF141 RNF157 RNF25 RORA RPA3 RPAIN RPIA RPL10 RPL22L1 RPL41 RPS15A RPS24 RPS27 RPS27A RPS27L RSAD2 RSRP1 RTL5 RTP4 RUMY1 RUNX2 RXRG S100A10 S100A11 S100A4 S100A6 S1PR4 S1PR5 SAG SAMD9L SCARF2 SCHIP1 SCOC SCUBE1 SDC3 SDHAF2 SEC23IP SEC61G SELENOM SEMA6D SERPINB8 SERPINE1 SESTD1 SF3B6 SFI1 SGCB SGIP1 SGK1 SH3BGRL SH3GL2 SH3RF1 SHE SHPK SIGIRR SIK1 SIMC1 SLAMF8 SLAMF9 SLC16A2 SLC24A1 SLC25A13 SLC25A37 SLC2A10 SLC2A3 SLC2A6 SLC39A12 SLC39A4 SLC43A1 SLC4A3 SLC5A10 SLC7A11 SLC7A4 SMC4 SMIM10L2A SNAP25 SNCB SNPH SNRNP48 SNRPE SNRPG SNRPN SNX16 SOCS3 SORL1 SOX13 SP100 SPACA6 SPAG4 SPN SPOCK1 SPP1 SQLE SRSF2 SRSF6 ST14 ST8SIA1 ST8SIA6 STAP1 SULT4A1 SWT1 SYN1 SYN2 SYNJ2 SYP SYT3 TAF15 TAF1A TAF1D TAGAP TAL1 TANC1 TASOR2 TATDN3 TBC1D4 TC2N TEAD2 TEX30 THAP6 THBD THBS2 THNSL1 THOC7 THRB TIAM1 TIMELESS TIMM8B TJP3 TLR2 TMC7 TMEM116 TMEM154 TMEM204 TMEM205 TMEM240 TMEM51 TMEM82 TNFAIP2 TNFSF13B TNFSF8 TOP1 TPBG TPCN1 TPPP3 TPST1 TRA2A TRAK2 TREML1 TREML2 TREML4 TRERF1 TRIM33 TRPV4 TSC22D3 TSPAN17 TSPYL2 TSPYL4 TTC32 TTLL11 TTPAL TUBB3 TUBD1 TULP2 TXLNG TXNIP TYW5 UBE2B UBE2E2 UCHL1 UCK2 UHRF1 UNC119 UNC5A UPK1B UQCC5 USP18 USP34 USP46 VAPB VAV3 VCAM1 VCL VSNL1 VWA1 WDR38 WEE1 WSCD1 XPA YPEL2 YTHDC2 ZBTB46 ZC3H12A ZC3H13 ZCCHC18 ZFP36 ZFP57 ZFP62 ZFR2 ZFYVE1 ZKSCAN2 ZKSCAN7 ZMYM2 ZMYND15 ZNF568 ZNHIT3 ZSWIM6
Column: LSA-2019-00453_TableS10.xlsx-BaseMean_4_FC_30-name

Genes (156): ABCA7 ACAA2 AKAP5 ALG5 ANKRD13D ANXA11 ATF3 ATP1A3 B3GNT7 BANP BHLHE40 BMF C3 CABLES1 CACNA1A CARD9 CARMIL1 CASK CAV2 CCL3 CCL4 CD72 CD83 CDK18 CENPF CH25H CHPT1 CIRBP CLEC5A CLEC7A CLIC4 CSF1 CSPG4 CTDSP2 CTSC CXCL10 CXCL14 CXCL16 DDX11 DDX3X DDX3Y DENND3 DOK4 DPYSL5 DYNLT2 E2F1 ECSCR EGR1 ENPP5 EPB41L3 ERC1 ERMAP EXOC3L2 FABP5 FAM156A FAM20C FAM76B FBLN1 FBXL14 FGR FLOT1 FLT1 FMNL1 FXYD5 GAL3ST4 GAS7 GDF3 GOLM2 GPR34 GPR35 GPX1 HAAO HACD4 HGSNAT IGF2R IGSF6 IGSF8 IL1R1 IL1RN IL2RG IQGAP1 ITGAX KDM5C KDM5D KDM6A KHDRBS3 KMT5C LOX LPL LSP1 LYPD6 LZTS2 MAGEH1 MAPRE2 MED14 MGLL MRC2 MTCH1 NBL1 NEDD9 NES NFKB2 NRROS P2RX4 PARN PBDC1 PBXIP1 PCP4 PCYOX1L PIANP PID1 PIP5K1C PLA2G7 PLAUR PLK2 PLPPR4 POU6F1 PTGER4 PXDC1 RAB33B RBM3 RBM5 RMND1 RNF128 S100A6 SELENON SELENOW SFI1 SLAMF7 SLAMF8 SLC5A10 SLCO4A1 SNN SPP1 SSX2IP ST8SIA6 STK26 STXBP1 SUN2 SV2A TLN2 TLR2 TLR7 TM6SF1 TMEM18 TMEM44 TMEM71 TNFSF13B TNFSF8 TRIM7 TRPM2 UTP14A UTY WDR44 ZBED4 ZFPM1
Column: LSA-2019-00453_TableS12.xlsx-DEG_CX3CR1_seqr_2yr_gender_FvsM-name; LSA-2019-00453_TableS12.xlsx-BaseMean_4_30_change-name

Genes (454): AAGAB ABCA1 ABCA9 ABCG2 ABHD11 ABTB3 ACVRL1 ADAM22 ADAP1 ADARB1 ADORA1 ADRM1 AFAP1L1 AFMID ALG2 ALOX5 AMER2 AMZ1 ANGPTL7 ANXA3 AP1M1 AP1S2 APC APEX1 AQR ARHGAP21 ARHGAP32 ARHGAP9 ARHGEF7 ARID1B ARPC2 ARRDC1 ASCC3 ATAD2 ATF7IP ATG2B ATP13A3 ATXN3 B4GALNT1 BBS12 BIN2 BIRC2 BIRC5 BTBD19 BTBD7 CACUL1 CALCRL CALHM6 CAMSAP2 CAPG CAPN3 CARHSP1 CASP12 CCDC102A CCDC50 CCDC93 CCR2 CCR3 CCR5 CD300A CD34 CD36 CD37 CD74 CD81 CDADC1 CDH23 CDK11B CEBPZ CEMIP2 CENATAC CEP350 CEP85L CHD1 CHIC1 CHML CHST1 CLCN3 CLCN5 CLEC10A CLEC12A CNOT1 COASY COL6A3 CORO1A CP CPQ CREB1 CREB3L2 CREB5 CREBRF CRYBG3 CSF2RA CTSH CTSS CX3CR1 DAB2 DCAF1 DCAF7 DENND10 DENND1C DENR DGKZ DHDH DHX33 DHX57 DIP2B DLC1 DNA2 DNAJB9 DNAJC3 DNASE1L1 DOK3 DPH1 DPY19L3 DYRK4 EBI3 EIF2B4 EIF4G1 EMP3 ENPP4 ENPP5 EP300 EPB41 EPB41L3 ERBIN ESR1 ETV4 EVI2B FAM13B FAM91A1 FBLN1 FGD2 FHIT FLNB FLOT1 FNBP1L FNDC3A FNIP2 FOCAD FOXK2 GAB1 GAPVD1 GATM GBP6 GDPD5 GGTA1 GIN1 GNGT2 GPD1 GPR65 GPRASP1 GPRASP2 GTF3C1 H1-4 H2AC8 H2AJ HAGHL HCK HELZ HERC1 HERC2 HJURP HNMT HPS4 HTRA3 IBTK IFI44 IL12RB2 IL4R IL7R IMMP2L INAFM1 IQCB1 IRF8 ITGA4 ITGB2 ITGB5 JAM3 JDP2 JRKL KAT5 KAT6A KBTBD8 KCNA3 KCNIP3 KCNJ16 KCP KCTD11 KDM5C KIF13B KIF1B KIF22 KLF13 KLF2 KLF6 KLF7 KLHL24 KLHL25 KLHL6 KMT2A L3MBTL3 LAIR1 LAMC1 LAMP1 LAT2 LATS1 LEFTY1 LEMD3 LGALS9 LGMN LIAS LIMD1 LPCAT2 LPIN2 LRRC8D LSM6 LTN1 LY6K LYPD6 LZTS2 MACF1 MAD2L2 MADD MAGT1 MAML2 MAP3K20 MAP3K3 MED13 MED14 MED22 MEF2D MEIS1 MEIS3 MIB1 MIGA1 MILR1 MMP14 MMP2 MOB3A MRC1 MRPL24 MTHFD2 MTO1 MUS81 MUTYH MYL2 MYO1G MYO5A NBEAL1 NCAPD3 NCF1 NCOA3 NCOA6 NDC1 NDUFAF7 NELFCD NHSL2 NOL4L NOP2 NPEPL1 NPNT NPTXR NSMF NTPCR NUAK2 NUDT12 NUPR1 NYNRIN P3H2 PALS1 PAQR7 PBXIP1 PCDHGA3 PCNX3 PDCD1 PEAK1 PEAR1 PECR PF4 PFKFB4 PHF3 PILRA PKIB PLA2G2D PLA2G7 PLPPR4 PLTP PMP22 PPAN PPCDC PPFIA4 PPP1R14B PPP4R3A PRDM1 PRIM2 PRKCA PRKCH PRPS2 PRR13 PRRC2C PSAP PSD4 PSMD12 PSTPIP1 PTAFR PTEN PTGS1 PTPN6 PXDC1 QKI RAB32 RABGAP1 RAC2 RAC3 RALGPS2 RANBP2 RANBP3L RASA4 RASAL2 RCBTB2 RCC1L RFWD3 RGS14 RGS3 RHBDF1 RLIM RNASEH2A RNF38 RSPO1 RTCB S1PR1 SBF2 SCRIB SDC4 SDK1 SEC14L2 SEC16A SEC22A SERPINB8 SERPINF1 SETD2 SETDB1 SETX SFMBT2 SH2B2 SH2D6 SHARPIN SHISA5 SHMT1 SHPRH SIN3A SLAMF9 SLC11A1 SLC12A2 SLC12A6 SLC22A17 SLC2A6 SLC37A3 SLC39A9 SLC43A1 SLC9A6 SLCO4A1 SLF2 SLMAP SMG1 SMIM3 SMPD4 SNX10 SNX20 SORBS3 SOS1 SP1 SPCS3 SPECC1L SPG11 SPINT1 SPNS2 SPTBN1 SRRD ST6GAL1 ST8SIA1 STAG2 STARD8 STBD1 STOML1 STX7 STXBP5 SYT11 SZT2 TAF1 TAGLN2 TBXAS1 TCAF1 TCTA TFPI TFRC TGFA THOC1 THRAP3 THSD1 TLR4 TM6SF1 TMEM100 TMEM131 TMEM176A TMEM176B TMEM204 TMEM268 TMEM50B TMEM63A TMEM80 TMTC3 TNFRSF13B TNFSF13B TNS4 TPBGL TPPP TRIM16 TRIP12 TRMT61A TRPM7 TSC22D3 TSPAN33 TTLL11 TTLL12 TTYH1 UBE2J1 UBR2 UBR3 UGGT2 UHMK1 ULK1 UNC93B1 URI1 USP24 USP48 USP9X UTP14C VAV2 VCL VPS13B VPS16 WASHC4 WDFY2 WDR46 XCR1 XPO4 ZCCHC2 ZDHHC14 ZFYVE26 ZMYM4 ZNF414 ZNRF2
Column: LSA-2019-00453_TableS11.xlsx-DEG_CX3CR1_seqr_2yr_genotype_KO-name

Paper: PMC6892408 (part 2 of 3)
